Paper: PMC5762356 (part 1 of 2)
Gene lists read by software from the paper's tables and supplementary files (Rummagene). Names were converted to human gene symbols, whatever the organism studied; row order is not kept.

Column: oncotarget-08-111742-s003.xlsx-Sheet2-Supplementary_Table_2_Ageing_genes_and_their_ceRNAs_validation_results
Caption: ceRNAs that have expression data in this dataset were verified (p value < 0.05. **Supplementary Table 2**)
Genes (119): ABL1, ADCY5, AGTR1, APP, APTX, ARHGAP1, ATF2, ATM, BAX, BCL2, BLM, BMI1, BRCA1, BRCA2, BUB1B, CCN2, CCNA2, CDK1, CEBPA, CEBPB, CISD2, CLOCK, COQ7, CREB1, CREBBP, E2F1, EEF1A1, EEF2, EGFR, EIF5A2, ELN, EP300, EPS8, ERBB2, ERCC4, ERCC8, FAS, FEN1, FGFR1, FOS, FOXM1, FOXO3, GPX1, GSK3B, GSR, H2AX, HBP1, HELLS, HIC1, HIF1A, HMGB2, HRAS, HSPA8, HSPA9, IGF1, IL6, IL7R, JAK2, JUN, LMNB1, MAPK14, MAPK8, MAPK9, MT1E, MTOR, MXI1, MYC, NBN, NCOR1, NCOR2, NFE2L1, NFE2L2, NFKB1, NGFR, NR3C1, PAPPA, PARP1, PCMT1, PCNA, PDGFB, PDGFRA, PDGFRB, PDPK1, PIK3CA, PIN1, PLAU, POLA1, POLD1, PPARG, PPM1D, PPP1CA, PRKCD, PTPN11, RAD51, RICTOR, RPA1, SERPINE1, SIN3A, SIRT1, SIRT7, SNCG, SOD2, SP1, SSTR3, STAT3, STAT5A, STK11, SUN1, TAF1, TCF3, TERF1, TFDP1, TGFB1, TOP1, TOP2A, TOP2B, UCP2, WRN, YWHAZ

Column: oncotarget-08-111742-s003.xlsx-Sheet2-Unnamed_1
Caption: ceRNAs that have expression data in this dataset were verified (p value < 0.05. **Supplementary Table 2**)
Genes (1114): ABHD18, ACAP2, ACER2, ACOX1, ACTB, ACTR2, ACVRL1, ADAM17, ADAMTS4, ADAMTS5, ADAMTS9, ADAP2, ADCY9, ADCYAP1, ADH1B, ADISSP, ADNP, ADRB3, AFAP1, AFF4, AGFG1, AGPS, AGTRAP, AKAP10, AKAP11, AKAP13, AKIRIN1, AKT3, ALDH6A1, ALOX15, AMD1, ANKH, ANKIB1, ANKRD13C, ANKRD17, ANKRD26, ANKRD40, ANKRD46, ANKRD50, ANXA5, AP1G1, AP1S2, APAF1, APC, APOOL, AQR, ARFGEF3, ARHGAP11A, ARHGAP31, ARHGAP5, ARID4B, ARL2, ARL6IP4, ARPP19, ARSJ, ASCC3, ASH1L, ASPM, ATAD2, ATAD5, ATF7IP, ATOX1, ATP13A3, ATP2A2, ATP6V0E1, ATP6V1A, ATP6V1B2, ATP8B1, ATRX, ATXN1, ATXN1L, ATXN7, ATXN7L3B, AURKB, AVL9, B2M, B4GALT7, BACE1, BACH1, BACH2, BAG2, BARD1, BAZ1B, BAZ2A, BBX, BCOR, BHMT2, BIRC5, BIRC6, BLTP1, BLTP3B, BMERB1, BMP2K, BMP3, BMPR2, BNC2, BPTF, BRCA1, BRCA2, BRD4, BRI3BP, BRIP1, BRMS1L, BRWD3, BTBD7, BTF3, BTG2, BTLA, BTN2A2, BTN3A3, BUB1B, C2orf69, C3, C5orf22, C9orf40, CAB39L, CALHM5, CALU, CAMK2A, CAMK2N2, CANX, CAPRIN1, CAPZA2, CASD1, CAV1, CAV2, CAVIN1, CBX1, CBX2, CBX3, CBX7, CCDC117, CCDC30, CCDC47, CCDC50, CCDC77, CCDC80, CCL11, CCL2, CCN1, CCN4, CCNA2, CCNB1, CCND2, CCNE1, CCNE2, CCNF, CCNI, CCNQ, CCNT1, CCNT2, CCR2, CCR4, CD109, CD180, CD200R1, CD226, CD28, CD300LG, CD4, CD40LG, CD47, CD59, CD93, CDC20, CDC25A, CDC27, CDC6, CDC7, CDC73, CDCA2, CDCA4, CDCA7, CDH2, CDH5, CDK1, CDK12, CDK4, CDK6, CDKN3, CDT1, CDV3, CELF1, CELF2, CENPA, CENPF, CENPH, CENPK, CENPL, CENPQ, CEP135, CEP55, CEP72, CEP97, CERCAM, CERKL, CFAP418, CFL2, CHAF1A, CHAF1B, CHCHD5, CHD9, CHEK1, CHM, CHRDL1, CHST15, CHSY1, CINP, CIT, CKAP2L, CKAP5, CLEC14A, CLEC4D, CLIC4, CLINT1, CLSPN, CLTC, CMKLR1, COL10A1, COL12A1, COL3A1, COL4A1, COL4A2, COL5A1, COL5A2, COL8A1, COPB2, COX6B1, CPAP, CREB1, CRISPLD2, CRLF3, CRTAP, CSDC2, CSDE1, CSF1, CSGALNACT1, CSMD2, CTDSP2, CUL5, CXCL12, CXCL2, CYB5A, CYBB, CYBRD1, CYGB, CYLD, CYP20A1, DAAM2, DAPK1, DBF4, DBT, DCAF17, DCAF7, DCK, DCUN1D1, DDI2, DDX21, DDX3X, DDX52, DDX6, DEGS1, DENND5B, DEPDC1, DEPDC1B, DHX33, DHX36, DHX40, DHX8, DIAPH1, DLGAP5, DMD, DNAJA1, DNAJB14, DNAJB4, DNAJB5, DNAJB9, DNAJC9, DNMT1, DOK6, DONSON, DPP8, DRAP1, DSC2, DSCC1, DSN1, DTL, DUSP1, DUSP7, E2F1, E2F2, E2F7, EBI3, ECT2, EEA1, EEF1A1, EEF2, EFTUD2, EGR3, EHD2, EIF2S1, EIF3L, EIF4A2, EIF4A3, EIF4B, EIF4G2, EIF4H, ELL2, EMSY, ENTPD1, ERBB2, ERBB3, ERBIN, ERC1, ERCC4, ERCC6L, ESCO2, ESF1, ESPL1, ETF1, ETV3, EVI2A, EXOC5, EXT1, EZH2, F2RL2, F2RL3, F3, FAF2, FAM13A, FAM168A, FAM91A1, FANCC, FANCD2, FANCI, FBLN2, FBN1, FBXO45, FBXO5, FBXW2, FCF1, FCRL4, FEN1, FGF14, FIRRM, FKBP14, FLNA, FMNL2, FNBP1, FNBP1L, FNIP2, FOXQ1, FPR1, FRRS1, FSCN1, FSTL1, FUBP1, FXYD6, FYTTD1, G2E3, G3BP1, G3BP2, GALNT17, GAS2L3, GATA6, GCC2, GEMIN8, GEN1, GFPT2, GGA1, GIMAP6, GIMAP7, GINS2, GINS4, GLI2, GLP2R, GNB4, GNL3, GOLGA4, GOLIM4, GPATCH8, GPSM2, GREM1, GSN, GSTCD, GSTM5, GTF2A1, GTF2H3, GTF2IRD2, GTF3C4, GTF3C6, GULP1, GXYLT2, H2AZ1, H2BC11, HACE1, HAND2, HAS2, HASPIN, HAUS8, HAVCR2, HBEGF, HDGF, HECTD1, HEPHL1, HEYL, HIP1, HIPK1, HIPK3, HIVEP1, HJURP, HLA-DOA, HLA-DRB1, HLA-DRB5, HMGB2, HMGB3, HMGXB4, HNRNPA2B1, HNRNPM, HNRNPR, HNRNPU, HOMER1, HOXB3, HSPA13, HSPA4, HSPA4L, HUWE1, IARS1, ICAM1, IER3, IFT56, IGF2R, IL21R, IL2RA, ILF2, ILF3, IMPDH2, INCENP, INMT, INO80D, INTS2, IPO9, IREB2, ISLR2, ITGA1, ITGA11, ITGA2, ITGB3, ITGBL1, ITPRIP, JAK1, JAM2, JAML, JAZF1, JMY, JPH2, JUN, KANK2, KATNAL1, KCNC4, KCNE4, KCNK3, KCNMB1, KCTD20, KIAA1191, KIAA1210, KIAA1614, KIF11, KIF14, KIF15, KIF1B, KIF20A, KIF23, KIF24, KIF2A, KIFC2, KIRREL1, KLF10, KLF13, KLF17, KLF9, KLHDC10, KLHL20, KLHL23, KLHL24, KLHL27, KLHL28, KLHL8, KLRD1, KNL1, KPNA1, KPNA2, KPNB1, LAMP2, LAT2, LATS1, LAX1, LCOR, LEPROT, LIF, LILRA2, LILRB1, LILRB2, LIMS1, LIMS2, LIN52, LIX1L, LMAN2, LMBRD2, LMNB1, LMNB2, LMTK2, LNPEP, LNPK, LOX, LPAR2, LRCH3, LRIG2, LRP8, LRRC2, LRRC40, LYN, LYSMD3, LYZ, MAD2L1, MAGI3, MAN1A2, MAN2A1, MAP3K2, MAP3K3, MAPK1, MAPK8, MAPRE2, MASTL, MATR3, MBD3, MBNL3, MCAM, MCC, MCL1, MCM10, MCM3, MCM4, MCM5, MCM6, MCM7, MCM8, MCRIP2, MED16, MEF2A, MEF2C, MEF2D, MELK, MFAP3, MFAP5, MFHAS1, MFN1, MFN2, MFRP, MIB1, MIER1, MIGA1, MINDY2, MKI67, MKX, MLXIP, MMGT1, MMP16, MMP2, MMUT, MORC4, MPEG1, MRGPRF, MRO, MRPL34, MRPL52, MRTFB, MSH2, MSH6, MT2A, MTF1, MTHFD1, MXRA7, MYADM, MYH11, MYLIP, MYO1F, MYO5A, MYO9A, MYOCD, MYOZ3, N4BP2, NAA10, NAA50, NACA, NACC2, NADSYN1, NAMPT, NARF, NASP, NBPF10, NCAPD2, NCAPG, NCAPH, NCBP1, NCKAP1, NCOA2, NCOA4, NECAB1, NEDD1, NEGR1, NEK7, NEK8, NF1, NFIX, NGFR, NHLRC2, NIBAN1, NIN, NIPBL, NLRC3, NNMT, NONO, NOTCH2, NPAT, NPR1, NR2C2, NR2F6, NSD2, NSUN3, NTN1, NUF2, NUFIP2, NUMB, NUP155, NUP205, NUP58, NUP62, NUP98, OIP5, OLFML2A, OMD, OSBPL8, OSMR, OSTM1, OTUD4, P2RY1, PAFAH1B2, PAICS, PAK2, PALLD, PALM2AKAP2, PALS1, PANK3, PAPOLG, PAPPA, PAPSS2, PARK7, PATL1, PBRM1, PCLAF, PCNA, PCNX1, PDCD10, PDGFRA, PDGFRB, PDLIM3, PDPK1, PDRG1, PEBP1, PELO, PEX2, PHF8, PI4K2B, PIK3C2A, PIK3CA, PIP4K2A, PKMYT1, PLEKHA6, PLEKHO1, PLEKHO2, PLK1, PLP1, PLS3, PLXNA4, PLXNC1, PLXND1, PMEPA1, PMP22, PNMA2, PNMA8A, PNRC1, POC1A, POLA1, POLA2, POLD1, POLE3, POLQ, POLR2A, POLR3A, POPDC1, POPDC2, PPAN, PPAT, PPM1D, PPM1H, PPP1R12B, PPP1R16B, PPP2R5E, PPP3R1, PPP4R2, PPTC7, PRDM1, PRDM10, PRICKLE1, PRIM1, PRIM2, PRNP, PRPF4, PRPF8, PRR11, PRRX1, PRSS23, PSMC3IP, PSMD2, PSRC1, PTAR1, PTBP1, PTDSS2, PTGES2, PTGFRN, PTGS1, PTP4A1, PTPRD, PTPRJ, PURA, PXK, PYHIN1, R3HDM2, RAB11B, RAB11FIP2, RAB32, RAB3GAP1, RACGAP1, RACK1, RAD21, RAD51, RAD54L2, RALGAPB, RAN, RANBP1, RAP2C, RASA1, RASA2, RASAL2, RASEF, RBBP4, RBBP5, RBL1, RBM12B, RBM41, RBM43, RBMS2, RC3H1, RCAN2, RCC1, RCOR1, RECK, REEP1, REEP3, REL, REST, REV3L, REXO1, RFC2, RFC4, RFTN2, RFWD3, RFXANK, RGS4, RHOC, RIF1, RLF, RLIM, RMI1, RND3, RNF111, RNF138, RNF145, RNF168, RNF19B, RNF6, ROCK1, ROCK2, ROMO1, RPL14, RPL15, RPL17, RPL18A, RPL24, RPL26, RPL27A, RPL29, RPL3, RPL30, RPL31, RPL36, RPL37A, RPL4, RPL5, RPL7, RPL7A, RPLP0, RPLP1, RPS10, RPS12, RPS14, RPS15, RPS17, RPS2, RPS23, RPS24, RPS27A, RPS29, RPS3, RPS3A, RPS6KA5, RPS8, RRAD, RRAGC, RREB1, RRM2, RSBN1L, RSF1, RSRC1, RUNX1T1, RUNX3, S100PBP, SACK1D, SACK1H, SACS, SAMD4A, SAMD8, SAMD9L, SAMHD1, SANBR, SASS6, SBNO1, SCRG1, SEC23A, SEC23B, SEC23IP, SEC24A, SECISBP2L, SEMA3F, SEMA5A, SEMA7A, SENP1, SERF2, SERINC1, SERPING1, SERPINH1, SF3A1, SGCD, SGIP1, SGO1, SGO2, SGPL1, SGTB, SH2B3, SH3BP5, SH3TC2, SHCBP1, SIGLEC10, SIGLEC9, SIKE1, SIRPB2, SIT1, SKA1, SKIC3, SKIL, SLAIN2, SLBP, SLC16A1, SLC19A3, SLC24A4, SLC25A46, SLC25A5, SLC2A14, SLC2A3, SLC30A6, SLC31A1, SLC35A5, SLC35E2B, SLC38A1, SLC38A7, SLC39A14, SLCO1B3, SMAD1, SMAD5, SMARCAD1, SMC1A, SMC2, SMC3, SMC4, SMCHD1, SMCR8, SMG1, SNAI1, SNAI2, SNAP47, SNRPD1, SOCS1, SOCS3, SOCS7, SOD2, SON, SOS1, SOS2, SP4, SPAG9, SPARC, SPC24, SPEN, SPN, SPTLC2, SRM, SRPK2, SRRM2, SSRP1, ST3GAL2, STAG1, STARD8, STAT3, STIL, STK11, STK17B, STMN1, STRN, STRN3, STYX, SURF4, SV2B, SYNC, SYNE2, SYNJ2, SYNM, TACC3, TAF13, TAGLN, TAOK1, TARDBP, TBCCD1, TBPL1, TCF12, TCF4, TET2, TET3, TGFB1, TGFBR2, TGFBR3, TGFBRAP1, THBS1, THSD7A, TIGIT, TIMM10, TIMP2, TIMP3, TIPIN, TK1, TLL1, TLN1, TLR2, TM9SF2, TMED4, TMEM100, TMEM106C, TMEM131L, TMF1, TMOD3, TMPO, TNFRSF21, TNFSF4, TNIP3, TNKS2, TNPO1, TNPO3, TNRC6B, TOP2A, TOP2B, TOPBP1, TOR1AIP2, TPT1, TRA2B, TRAIP, TRAK1, TRAM2, TRIM23, TRIM44, TRIO, TRIP12, TRIP13, TROAP, TRPS1, TRRAP, TSC22D3, TSLIG3B, TSPAN2, TTK, TUBA1A, TUBA1B, TUBB, TWIST1, TXNDC16, TYMS, UBD, UBE2C, UBE2W, UBE3C, UBN2, UBR1, UBR5, UBXN4, UBXN7, UCK2, UGCG, UHMK1, UHRF1, UNC5C, USF3, USHBP1, USP12, USP14, USP16, USP25, USP32, USP37, USP9X, UTP20, VCAM1, VENTX, VHL, VIM, VPS13C, VPS13D, VPS50, WAC, WDR13, WDR31, WDR53, WDR62, WDR76, WIPF2, WNK1, WWTR1, XPO1, XPOT, XRCC2, XRCC3, XRN1, YIPF6, YME1L1, YTHDC1, ZC3H11A, ZC3HAV1, ZCCHC24, ZDHHC20, ZDHHC21, ZFHX4, ZFP14, ZFP36L1, ZFP91, ZKSCAN1, ZMYM1, ZMYND11, ZNF101, ZNF136, ZNF148, ZNF217, ZNF224, ZNF236, ZNF281, ZNF367, ZNF426, ZNF43, ZNF443, ZNF445, ZNF446, ZNF460, ZNF532, ZNF551, ZNF581, ZNF609, ZNF611, ZNF623, ZNF641, ZNF644, ZNF652, ZNF678, ZNF682, ZNF695, ZNF738, ZNF770, ZNF776, ZNF791, ZNF799, ZNF800, ZNF81, ZNF813, ZNF827, ZNF84, ZNFX1, ZSCAN29, ZWINT

Column: oncotarget-08-111742-s008.xlsx-Sheet1-Supplementary_Table_7_Ageing_mRNA_and_ageing_lncRNA_list
Caption: We listed the miRNAs that were shared by ceRNA pairs in the two modules (**Supplementary Table 7**)
Genes (304): A2M, ABL1, ADCY5, AGPAT2, AGTR1, AIFM1, AKT1, APEX1, APOC3, APOE, APP, APTX, AR, ARHGAP1, ATF2, ATM, ATP5PO, ATR, BAK1, BAX, BCL2, BDNF, BLM, BMAL1, BMI1, BRCA1, BRCA2, BSCL2, BUB1B, BUB3, C1QA, CACNA1A, CAT, CCN2, CCNA2, CDC42, CDK1, CDK7, CDKN1A, CDKN2A, CDKN2B, CEBPA, CEBPB, CETP, CHEK2, CISD2, CLOCK, CLU, CNR1, COQ7, CREB1, CREBBP, CSNK1E, CTF1, CTNNB1, DBN1, DDIT3, DGAT1, DLL3, E2F1, EEF1A1, EEF1E1, EEF2, EFEMP1, EGF, EGFR, EGR1, EIF5A2, ELN, EMD, EP300, EPOR, EPS8, ERBB2, ERCC1, ERCC2, ERCC3, ERCC4, ERCC5, ERCC6, ERCC8, ESR1, FAS, FEN1, FGF21, FGF23, FGFR1, FLT1, FOS, FOXM1, FOXO1, FOXO3, FOXO4, GCLC, GCLM, GH1, GHR, GHRH, GHRHR, GPX1, GPX4, GRB2, GRN, GSK3A, GSK3B, GSR, GSS, GSTA4, GSTP1, GTF2H2, H2AX, HBP1, HDAC1, HDAC2, HDAC3, HELLS, HESX1, HIC1, HIF1A, HMGB1, HMGB2, HOXB7, HOXC4, HRAS, HSF1, HSP90AA1, HSPA1A, HSPA1B, HSPA8, HSPA9, HSPD1, HTRA2, HTT, IGF1, IGF1R, IGF2, IGFBP2, IGFBP3, IKBKB, IL2, IL2RG, IL6, IL7, IL7R, INS, INSR, IRS1, IRS2, JAK2, JUN, JUND, KCNA3, KL, LEP, LEPR, LMNA, LMNB1, LRP2, MAP3K5, MAPK14, MAPK3, MAPK8, MAPK9, MAPT, MAX, MDM2, MED1, MIF, MLH1, MSRA, MT-CO1, MT1E, MTOR, MXD1, MXI1, MYC, NBN, NCOR1, NCOR2, NFE2L1, NFE2L2, NFKB1, NFKB2, NFKBIA, NGF, NGFR, NOG, NR3C1, NRG1, NUDT1, PAPPA, PARP1, PCK1, PCMT1, PCNA, PDGFB, PDGFRA, PDGFRB, PDPK1, PEX5, PIK3CA, PIK3CB, PIK3R1, PIN1, PLAU, PLCG2, PMCH, PML, POLA1, POLB, POLD1, POLG, PON1, POU1F1, PPARA, PPARG, PPARGC1A, PPM1D, PPP1CA, PRDX1, PRKCA, PRKCD, PRKDC, PROP1, PSEN1, PTEN, PTGS2, PTK2, PTK2B, PTPN1, PTPN11, PYCR1, RAD51, RAD52, RAE1, RB1, RECQL4, RELA, RET, RGN, RICTOR, RPA1, S100B, SDHC, SERPINE1, SHC1, SIN3A, SIRT1, SIRT3, SIRT6, SIRT7, SLC13A1, SNCG, SOCS2, SOD1, SOD2, SP1, SPRTN, SQSTM1, SST, SSTR3, STAT3, STAT5A, STAT5B, STK11, STUB1, SUMO1, SUN1, TAF1, TBP, TCF3, TERF1, TERF2, TERT, TFAP2A, TFDP1, TGFB1, TNF, TOP1, TOP2A, TOP2B, TOP3B, TP53, TP53BP1, TP63, TP73, TPP2, TRAP1, TRPV1, TXN, UBB, UBE2I, UCHL1, UCP1, UCP2, UCP3, VCP, VEGFA, WRN, XPA, XRCC5, XRCC6, YWHAZ, ZMPSTE24

Column: oncotarget-08-111742-s002.xlsx-Sheet1-Supplementary_Table_1_Interactions_in_AgeingCeNet
Caption: and 13563 ceRNA pairs (82 lncRNA-mRNA ceRNA pairs, 13481 mRNA-mRNA ceRNA pairs. Figure 1A, **Supplementary Table 1**)
Genes (1146): ABHD18, ABL1, ACAA1, ACAP2, ACER2, ACOX1, ACTB, ACTR2, ACVRL1, ADAM17, ADAMTS4, ADAMTS5, ADAMTS9, ADAP2, ADCY5, ADCY9, ADCYAP1, ADH1B, ADISSP, ADNP, ADRB3, AFAP1, AFF4, AGFG1, AGO1, AGPS, AGTR1, AGTRAP, AKAP10, AKAP11, AKAP13, AKIRIN1, AKT3, ALDH6A1, ALOX15, AMD1, ANKH, ANKIB1, ANKRD13C, ANKRD17, ANKRD26, ANKRD40, ANKRD46, ANKRD50, ANXA5, AP1G1, AP1S2, APAF1, APC, APOOL, APP, APTX, AQR, ARHGAP1, ARHGAP11A, ARHGAP31, ARHGAP35, ARHGAP5, ARHGEF39, ARID4B, ARL2, ARL6IP4, ARPP19, ARSJ, ASB3, ASCC3, ASH1L, ASPM, ATAD2, ATAD5, ATAT1, ATF2, ATF7IP, ATM, ATOX1, ATP13A3, ATP2A2, ATP5MJ, ATP6V0E1, ATP6V1A, ATP6V1B2, ATP8B1, ATRX, ATXN1, ATXN1L, ATXN7, ATXN7L3B, AUNIP, AURKA, AURKB, AVL9, B2M, B4GALT7, BACE1, BACH1, BACH2, BAG2, BARD1, BAX, BAZ1B, BAZ2A, BBX, BCL2, BCOR, BHMT2, BIRC5, BIRC6, BLM, BLTP1, BLTP3B, BMAL2, BMERB1, BMP2K, BMP3, BMPR2, BNC2, BORA, BPTF, BRCA1, BRCA2, BRD4, BRI3BP, BRIP1, BRMS1L, BROX, BRWD3, BSG, BTBD7, BTF3, BTG2, BTLA, BTN2A2, BTN3A3, BUB1B, C2orf69, C3, C5AR2, C5orf22, C9orf40, CAB39L, CALHM5, CALU, CAMK2A, CAMK2N2, CANX, CAPRIN1, CAPZA2, CARNMT1, CASD1, CAV1, CAV2, CAVIN1, CBX1, CBX2, CBX3, CBX7, CCDC117, CCDC186, CCDC30, CCDC47, CCDC77, CCDC80, CCL11, CCL2, CCN1, CCN2, CCNA2, CCNB1, CCND2, CCNE1, CCNE2, CCNF, CCNI, CCNQ, CCNT1, CCNT2, CCR2, CCR4, CCSAP, CD109, CD180, CD200R1, CD226, CD28, CD300LG, CD4, CD40LG, CD47, CD59, CD93, CDC20, CDC25A, CDC27, CDC5L, CDC6, CDC7, CDC73, CDCA2, CDCA4, CDCA7, CDH2, CDH5, CDK1, CDK12, CDK4, CDK6, CDKN3, CDT1, CDV3, CEBPA, CEBPB, CELF1, CELF2, CENPA, CENPF, CENPH, CENPK, CENPL, CENPQ, CEP128, CEP135, CEP55, CEP72, CEP85, CEP97, CERCAM, CERKL, CFAP418, CFL2, CHAF1A, CHAF1B, CHCHD5, CHD9, CHEK1, CHM, CHRDL1, CHST15, CHSY1, CINP, CISD2, CIT, CKAP2L, CKAP5, CLEC14A, CLEC4D, CLIC4, CLINT1, CLMP, CLOCK, CLSPN, CLTC, CMKLR1, CMSS1, COL10A1, COL12A1, COL3A1, COL4A1, COL4A2, COL5A1, COL5A2, COL8A1, COPB2, COQ7, COX6B1, CPAP, CREB1, CREBBP, CREBRF, CRISPLD2, CRLF3, CRTAP, CSDC2, CSDE1, CSF1, CSGALNACT1, CSMD2, CSTF2, CTDSP2, CXCL12, CXCL2, CYB5A, CYBB, CYBRD1, CYGB, CYLD, CYP20A1, DAAM2, DAPK1, DBF4, DBT, DCAF17, DCAF7, DCK, DCUN1D1, DDI2, DDX21, DDX3X, DDX6, DEGS1, DENND5B, DEPDC1, DEPDC1B, DHX33, DHX36, DHX40, DHX8, DIAPH1, DLGAP5, DMD, DNAJA1, DNAJB14, DNAJB4, DNAJB5, DNAJB9, DNAJC9, DNMT1, DOK6, DONSON, DPP8, DRAP1, DSC2, DSCC1, DSN1, DTL, DUSP1, DUSP7, E2F1, E2F2, E2F7, EBI3, ECT2, EDF1, EEA1, EEF1A1, EEF2, EFTUD2, EGFR, EGR3, EHD2, EIF2S1, EIF3L, EIF3M, EIF4A2, EIF4A3, EIF4B, EIF4G2, EIF4H, EIF5A2, ELL2, ELN, EMSY, ENAH, ENTPD1, EP300, EPG5, EPS8, ERBB2, ERBB3, ERBIN, ERC1, ERCC4, ERCC6L, ERCC6L2, ERCC8, ERN1, ESCO2, ESF1, ESPL1, ETF1, ETV3, EVI2A, EXOC5, EXT1, EZH2, F2RL2, F2RL3, F3, FAF2, FAM168A, FAM217B, FAM91A1, FANCC, FANCD2, FANCI, FAS, FBLN2, FBN1, FBXO45, FBXO5, FBXW2, FCF1, FCRL4, FEN1, FGF14, FGFR1, FIRRM, FKBP14, FLNA, FMNL2, FNBP1, FNBP1L, FNIP2, FOS, FOXM1, FOXO3, FOXQ1, FPR1, FRRS1, FSCN1, FSTL1, FUBP1, FXYD6, FYTTD1, G2E3, G3BP1, G3BP2, GALNT10, GAPVD1, GAS2L3, GATA6, GCC2, GEMIN8, GEN1, GFPT2, GGA1, GIMAP6, GIMAP7, GINM1, GINS2, GINS4, GLI2, GLP2R, GNB4, GNL3, GOLGA4, GOLIM4, GPATCH11, GPATCH8, GPSM2, GREM1, GSK3B, GSN, GSTCD, GSTM5, GTF2A1, GTF2H3, GTF2IRD2, GTF3C4, GTF3C6, GULP1, GXYLT2, H2AX, H2BC11, HACD2, HACE1, HAND2, HASPIN, HAUS8, HAVCR2, HBEGF, HBP1, HDGF, HECTD1, HELLS, HEPHL1, HEYL, HIC1, HID1, HIF1A, HIP1, HIPK1, HIPK3, HIVEP1, HJURP, HLA-DOA, HLA-DRB1, HLA-DRB5, HMGA2, HMGB2, HMGB3, HMGXB4, HNRNPA2B1, HNRNPM, HNRNPR, HNRNPU, HOMER1, HOXB3, HPSE, HSPA13, HSPA4, HSPA4L, HSPA8, HSPA9, HUWE1, IARS1, ICAM1, IER3, IGF1, IGF2R, IL21R, IL2RA, IL6, IL7R, ILF2, ILF3, IMPDH2, INCENP, INIP, INMT, INO80D, INTS2, IPO9, IRAK1, IREB2, ITGA1, ITGA11, ITGA2, ITGB3, ITGBL1, ITPRID2, ITPRIP, JADE3, JAK1, JAM2, JAML, JAZF1, JMY, JPH2, JUN, KANK2, KAT6A, KAT7, KATNAL1, KCNC4, KCNE4, KCNK3, KCNMB1, KCTD20, KIAA1191, KIAA1210, KIAA1614, KIF11, KIF14, KIF15, KIF1B, KIF20A, KIF23, KIF24, KIF2A, KIFC2, KIRREL1, KLF10, KLF13, KLF17, KLF9, KLHDC10, KLHL20, KLHL23, KLHL24, KLHL27, KLHL28, KLHL8, KLRD1, KMT2A, KMT2C, KMT2E, KNL1, KNSTRN, KPNA1, KPNA2, KPNB1, LAMP2, LAT2, LATS1, LAX1, LCOR, LEPROT, LETMD1, LILRA2, LILRB1, LILRB2, LIMS1, LIN52, LIX1L, LMAN2, LMNB1, LMNB2, LMTK2, LNPEP, LNPK, LOX, LPAR2, LRCH3, LRIG2, LRP8, LRRC2, LRRC27, LRRC40, LUC7L, LYN, LYSMD3, LYZ, MACF1, MAD2L1, MAGI3, MAN1A2, MAN2A1, MAP3K2, MAP3K3, MAPK1, MAPK14, MAPK8, MASTL, MATR3, MBD3, MBNL3, MCAM, MCC, MCL1, MCM10, MCM3, MCM4, MCM5, MCM6, MCM7, MCM8, MCRIP2, MED16, MEF2A, MEF2C, MEF2D, MELK, MFAP3, MFAP5, MFHAS1, MFN1, MFN2, MIB1, MIDEAS, MIER1, MIGA1, MINDY2, MIS18BP1, MKI67, MKX, MLXIP, MMGT1, MMP16, MMP2, MMS22L, MMUT, MORC4, MPEG1, MRGPRF, MRO, MRPL34, MRPL52, MRTFB, MSANTD2, MSH2, MSH6, MT1E, MTF1, MTHFD1, MTMR12, MTOR, MXRA7, MYADM, MYC, MYH11, MYLIP, MYO1F, MYO5A, MYO9A, MYOCD, MYOZ3, MZT1, N4BP2, NAA10, NAA50, NACA, NACC2, NADSYN1, NAMPT, NARF, NASP, NBN, NBPF10, NCAPD2, NCAPG, NCAPH, NCBP1, NCKAP1, NCOA2, NCOA4, NCOR1, NCOR2, NDUFA7, NDUFS5, NECAB1, NEDD1, NEGR1, NEK7, NEK8, NF1, NFE2L1, NFIC, NFIX, NFKB1, NGFR, NHLRC2, NIBAN1, NIN, NIPBL, NLRC3, NNMT, NOTCH2, NPAT, NPR1, NR2C2, NR2F6, NR3C1, NRAS, NSD2, NTN1, NUF2, NUFIP2, NUP155, NUP205, NUP58, NUP62, NUP98, OIP5, OLFML2A, OMD, ORC1, ORC6, OSBPL8, OSMR, OSTM1, OTUD4, P3H1, PAFAH1B2, PAICS, PAK2, PALLD, PALM2AKAP2, PALS1, PANK3, PAPOLG, PAPPA, PAPSS2, PARK7, PARP1, PATL1, PBRM1, PCLAF, PCMT1, PCNA, PCNX1, PDCD10, PDGFB, PDGFRA, PDGFRB, PDLIM3, PDP2, PDPK1, PDRG1, PEBP1, PEX2, PHF8, PI4K2B, PIK3AP1, PIK3C2A, PIK3CA, PIN1, PIP4K2A, PKMYT1, PLAU, PLEKHA6, PLEKHO1, PLEKHO2, PLK1, PLP1, PLS3, PLXNA4, PLXNC1, PLXND1, PMEPA1, PMP22, PNMA2, PNRC1, POC1A, POLA2, POLD1, POLQ, POLR2A, POLR3A, POPDC1, POPDC2, PPAN, PPARG, PPAT, PPM1D, PPP1CA, PPP1R12B, PPP1R16B, PPP2R5E, PPP3R1, PPP4R2, PPTC7, PRDM1, PRDM10, PRICKLE1, PRIM1, PRIM2, PRKCD, PRNP, PRPF4, PRPF8, PRR11, PRRC2B, PRRX1, PRSS23, PSMC3IP, PSMD2, PSRC1, PTAR1, PTBP1, PTDSS2, PTGES2, PTGFRN, PTP4A1, PTPN11, PTPRD, PTPRJ, PXK, PYHIN1, R3HDM2, RAB11B, RAB11FIP2, RAB32, RAB3GAP1, RACGAP1, RACK1, RAD21, RAD51, RAD54L2, RALGAPB, RAN, RAP2C, RASA1, RASA2, RASAL2, RASEF, RBBP4, RBBP5, RBL1, RBM12B, RBM41, RBM43, RBMS2, RC3H1, RCAN2, RCC1, RCOR1, RECK, RECQL, REEP3, REL, REST, REV3L, REXO1, RFC2, RFC4, RFTN2, RFWD3, RFXANK, RGS4, RHOC, RIF1, RLF, RLIM, RMI1, RNF111, RNF115, RNF138, RNF145, RNF168, RNF19B, RNF6, ROCK1, ROCK2, ROMO1, RPA1, RPL13A, RPL14, RPL15, RPL17, RPL18A, RPL22, RPL24, RPL27A, RPL28, RPL29, RPL3, RPL30, RPL31, RPL35A, RPL36, RPL37A, RPL4, RPL5, RPL7A, RPLP0, RPLP1, RPP25L, RPS10, RPS12, RPS14, RPS17, RPS19, RPS2, RPS24, RPS27A, RPS3, RPS3A, RPS4X, RPS6KA5, RPS9, RPSA, RPSA2, RRAD, RRAGC, RREB1, RRM2, RSBN1L, RSF1, RSRC1, RUNX1T1, RUNX3, S100PBP, SACK1D, SACK1H, SACS, SAMD4A, SAMD8, SAMD9L, SAMHD1, SANBR, SASS6, SBNO1, SCAF11, SDE2, SEC23A, SEC23B, SEC23IP, SEC24A, SECISBP2L, SEMA3F, SEMA5A, SENP1, SERF2, SERINC1, SERPINE1, SERPING1, SERPINH1, SF3A1, SGIP1, SGO1, SGO2, SGPL1, SGTB, SH2B3, SIGLEC10, SIGLEC9, SIKE1, SIN3A, SIRPB2, SIRT1, SKA1, SKIC3, SKIL, SLAIN2, SLC16A1, SLC25A46, SLC2A14, SLC2A3, SLC30A6, SLC31A1, SLC35E2B, SLC38A1, SLC38A7, SLC39A14, SMAD1, SMAD5, SMAD6, SMARCAD1, SMC1A, SMC3, SMC4, SMCHD1, SMCR8, SMG1, SNAI1, SNRPD1, SNX22, SOCS1, SOCS3, SOCS7, SOD2, SON, SOS1, SOS2, SP1, SP4, SPARC, SPC24, SPEN, SPRTN, SPTLC2, SRRM2, SSRP1, SSTR3, STAG1, STARD8, STAT3, STEEP1, STIL, STK17B, STRN, STRN3, SUGP1, SUN1, SUSD6, SV2B, SYNE2, SYNJ2, TACC3, TAF1, TAF13, TAGLN, TAOK1, TASOR2, TBCCD1, TCF12, TCF4, TET2, TET3, TEX30, TFDP1, TGFBR2, TGFBR3, THBS1, THEM6, TICRR, TIGIT, TIMM10, TIPIN, TK1, TLL1, TLN1, TM9SF2, TMED4, TMEM106C, TMEM131L, TMF1, TMOD3, TMPO, TNFSF4, TNKS2, TNPO1, TNPO3, TNRC6B, TOP1, TOP2A, TOP2B, TOPBP1, TOR1AIP2, TPT1, TRA2B, TRAK1, TRAM2, TRIM44, TRIP12, TRIP13, TROAP, TRRAP, TSLIG3B, TSPAN2, TUBA1A, TUBA1B, TUBB, TWIST1, TYMS, UBALD1, UBE2C, UBE3C, UBN2, UBR5, UBXN4, UBXN7, UCK2, UGCG, UHMK1, USF3, USP1, USP14, USP16, USP32, USP37, VCAM1, VENTX, VPS13C, VPS50, VSTM4, WAC, WDR31, WDR62, WIPF2, WNK1, WWTR1, XPO1, XRCC2, XRN1, YBX3, YME1L1, ZDHHC20, ZFP14, ZFP91, ZKSCAN1, ZMYM1, ZMYND11, ZNF136, ZNF148, ZNF217, ZNF281, ZNF43, ZNF443, ZNF460, ZNF551, ZNF609, ZNF611, ZNF623, ZNF678, ZNF738
